Paper: PMC9880895 (part 3 of 3)
Source: Rummagene, which extracts columns of genes from supplementary tables. Genes are given as human symbols even where the study used another organism, and not in the table's order.

Column: mmc9.xlsx-WGCNA_cluster-Unsupervised_hierarchical_clustering_of_all_proteins_in_the_entire_secreted_proteomic_Data_related_to_Figure_S4A
Caption: Supplementary Table S5Summary of the functional analysis of the secreted proteins
Genes (2446): A2M, A4GALT, AAMDC, AAMP, AARS1, ABCC1, ABCE1, ABCF1, ABHD10, ABHD14A, ABHD14B, ABI1, ABI3BP, ABR, ABRACL, ACAA2, ACACA, ACADVL, ACAN, ACAT2, ACBD3, ACE, ACIN1, ACLY, ACO1, ACO2, ACOT1, ACOT7, ACP1, ACP2, ACP5, ACTC1, ACTG1, ACTL6A, ACTN1, ACTN4, ACTR10, ACTR1A, ACTR1B, ACTR2, ACTR3, ACVR1, ACY1, ACYP1, ADA, ADAM10, ADAM15, ADAM17, ADAM19, ADAM9, ADAMTS1, ADAMTS12, ADAMTS3, ADAMTS5, ADAMTS7, ADAMTSL1, ADAMTSL3, ADD1, ADD3, ADGRG6, ADGRL1, ADH1B, ADH5, ADI1, ADIRF, ADK, ADO, ADPRS, ADRM1, ADSL, ADSS2, AEBP1, AFAP1, AFDN, AGA, AGFG1, AGL, AGRN, AGT, AHCY, AHNAK, AHNAK2, AHSA1, AIDA, AIFM1, AIMP1, AIMP2, AIP, AK1, AK2, AK3, AKAP12, AKAP9, AKR1A1, AKR1B1, AKR1B10, AKT1, ALAD, ALCAM, ALDH16A1, ALDH1A1, ALDH1A3, ALDH7A1, ALDH9A1, ALDOA, ALDOC, AMDHD2, AMIGO2, AMPD2, ANG, ANGPTL2, ANGPTL4, ANGPTL7, ANK2, ANKFY1, ANKRD13A, ANP32A, ANP32B, ANP32E, ANTXR1, ANXA1, ANXA11, ANXA2, ANXA3, ANXA4, ANXA5, ANXA6, ANXA7, AP1B1, AP1G1, AP1M1, AP2A1, AP2A2, AP2B1, AP2M1, AP2S1, AP3B1, AP3D1, APEH, APEX1, API5, APLP1, APLP2, APOB, APOE, APP, APPL1, APRT, ARCN1, ARF1, ARF6, ARFGAP1, ARFGAP2, ARFGEF1, ARFIP1, ARHGAP1, ARHGAP17, ARHGAP18, ARHGDIA, ARHGEF1, ARHGEF18, ARHGEF7, ARIH1, ARIH2, ARL2BP, ARL3, ARL6IP5, ARPC1A, ARPC1B, ARPC2, ARPC3, ARPC4, ARPC5, ARPC5L, ARRDC1, ARSA, ARSB, ASAH1, ASH1L, ASL, ASMTL, ASNS, ASPH, ASS1, ATF1, ATF6B, ATG7, ATIC, ATL3, ATOX1, ATP1A1, ATP1B1, ATP1B3, ATP2B4, ATP5F1B, ATP5F1D, ATP5IF1, ATP6AP1, ATP6AP2, ATP6V0D1, ATP6V1A, ATP6V1B2, ATP6V1C1, ATP6V1D, ATP6V1E1, ATP6V1G1, ATP6V1H, ATRN, ATXN10, ATXN2L, AXL, AZGP1, B2M, B3GAT3, B3GNT2, B3GNT9, B4GALT1, B4GALT4, B4GALT5, B4GALT7, BABAM1, BAG2, BAG3, BAIAP2, BANF1, BASP1, BAX, BCAM, BCAP31, BCAT1, BCAT2, BCHE, BCL2L13, BDH2, BGN, BICD2, BID, BIN1, BKGD, BLMH, BLVRA, BLVRB, BMP1, BMP2, BMP4, BMPER, BOD1L1, BPGM, BPNT1, BPNT2, BRCC3, BRK1, BROX, BSG, BST1, BTD, BTF3, BTN2A2, BUB3, BZW1, BZW2, C11orf68, C19orf33, C1GALT1C1, C1QBP, C1QL1, C1QTNF3, C1QTNF5, C1R, C1RL, C1S, C3, C4A, C4B, C5orf15, CA11, CA12, CA13, CA2, CA9, CAB39, CACHD1, CACNA2D1, CACYBP, CAD, CADM1, CADM3, CADM4, CALD1, CALR, CALU, CAMK2D, CAMK2G, CAND1, CANT1, CANX, CAP1, CAP2, CAPG, CAPN1, CAPN2, CAPNS1, CAPRIN1, CAPS, CAPZA1, CAPZA2, CAPZB, CARM1, CARS1, CASP14, CASP3, CAST, CAT, CAV1, CAVIN1, CBR1, CBR3, CBS, CBX1, CBX3, CBX5, CCAR2, CCBE1, CCDC124, CCDC134, CCDC158, CCDC22, CCDC25, CCDC50, CCDC6, CCDC80, CCDC93, CCL2, CCL7, CCN1, CCN2, CCS, CCT2, CCT3, CCT4, CCT5, CCT6A, CCT7, CCT8, CD109, CD14, CD151, CD248, CD276, CD2AP, CD320, CD44, CD46, CD47, CD55, CD59, CD63, CD81, CD82, CD9, CD99, CD99L2, CDC34, CDC37, CDC42, CDC42BPB, CDCP1, CDH11, CDH13, CDH2, CDH4, CDH6, CDK5RAP3, CDKN2A, CDV3, CEMIP, CEP170, CERT1, CFB, CFH, CFI, CFL1, CFL2, CGREF1, CHCHD4, CHI3L1, CHI3L2, CHID1, CHMP1A, CHMP2A, CHMP4B, CHMP5, CHORDC1, CHPF, CHRDL1, CHST11, CHST14, CHST3, CIAO1, CIAPIN1, CIRBP, CKAP4, CKAP5, CKB, CLEC11A, CLEC3B, CLIC1, CLIC4, CLIC6, CLIP1, CLIP2, CLMP, CLN5, CLSTN1, CLSTN2, CLSTN3, CLTA, CLTB, CLTC, CLU, CLUH, CMBL, CMPK1, CNBP, CNDP2, CNN2, CNN3, CNOT12, CNPY2, CNPY3, CNTN3, CNTN6, CNTNAP3, COA6, COL11A1, COL12A1, COL14A1, COL18A1, COL1A1, COL1A2, COL3A1, COL4A1, COL4A2, COL4A5, COL5A1, COL5A2, COL6A1, COL6A2, COL6A3, COL7A1, COL8A1, COL8A2, COLGALT1, COMP, COPA, COPB1, COPB2, COPE, COPG1, COPRS, COPS2, COPS3, COPS4, COPS5, COPS6, COPS7B, COPS8, COPZ1, CORO1B, CORO1C, COTL1, COX16, CP, CPA4, CPD, CPE, CPNE3, CPOX, CPPED1, CPQ, CPSF6, CPVL, CPZ, CRABP2, CRELD1, CRELD2, CRIM1, CRIP2, CRK, CRKL, CROCC, CRTAP, CRYAB, CRYZ, CRYZL1, CS, CSDE1, CSE1L, CSF1, CSK, CSMD2, CSPG4, CSRP1, CSRP2, CST3, CST6, CSTB, CSTF2, CTBP2, CTBS, CTH, CTHRC1, CTNNA1, CTNNB1, CTNNBL1, CTNND1, CTPS1, CTSA, CTSB, CTSC, CTSD, CTSF, CTSH, CTSK, CTSL, CTSO, CTSV, CTSZ, CTTN, CUL1, CUL2, CUL3, CUL4B, CUTA, CXADR, CXCL1, CXCL12, CXCL3, CXCL5, CXCL6, CXCL8, CYB5R3, CYCS, CYFIP1, CYRIB, CYSTM1, CZIB, DAB2, DAG1, DAP, DARS1, DAZAP1, DBI, DBN1, DBNL, DCBLD1, DCBLD2, DCD, DCN, DCPH1, DCPS, DCTD, DCTN1, DCTN2, DCTN3, DCTN4, DCTPP1, DCUN1D1, DDAH1, DDAH2, DDB1, DDB2, DDI2, DDRGK1, DDT, DDX1, DDX19B, DDX39B, DDX3X, DDX46, DDX6, DEK, DENND10, DENND2A, DENR, DERA, DFFA, DGCR2, DHX15, DHX9, DIABLO, DIAPH1, DIP2B, DIS3, DIS3L2, DKC1, DKK1, DKK3, DLD, DLG1, DLGAP4, DLST, DNAJA2, DNAJB11, DNAJB4, DNAJC10, DNAJC3, DNAJC8, DNAJC9, DNASE2, DNM1L, DNM2, DNMT1, DNPEP, DNPH1, DPP3, DPP4, DPP7, DPP9, DPY30, DPYSL2, DPYSL3, DR1, DSC2, DSC3, DSG1, DSG2, DSP, DST, DSTN, DTD1, DUSP3, DUT, DYNC1H1, DYNC1I2, DYNC1LI1, DYNC1LI2, DYNLL1, DYNLRB1, ECH1, ECHS1, ECI1, ECM1, ECM2, ECPAS, EDA2R, EDF1, EDIL3, EEA1, EEF1B2, EEF1D, EEF1E1, EEF1G, EEF2, EEF2K, EFEMP1, EFEMP2, EFHD2, EFNA1, EFNA5, EFNB1, EFNB2, EFTUD2, EGFR, EHBP1L1, EHD1, EHD2, EIF1, EIF1AX, EIF2A, EIF2B1, EIF2B2, EIF2B5, EIF2S1, EIF2S2, EIF2S3, EIF3A, EIF3B, EIF3C, EIF3D, EIF3E, EIF3F, EIF3G, EIF3H, EIF3I, EIF3J, EIF3K, EIF3L, EIF3M, EIF4A1, EIF4A2, EIF4A3, EIF4B, EIF4E, EIF4E2, EIF4EBP1, EIF4G1, EIF4G2, EIF4G3, EIF4H, EIF5A, EIF5B, EIF6, EIPR1, ELAVL1, ELOB, ELOC, EMILIN1, EML1, EML2, EML4, ENAH, ENDOD1, ENG, ENO1, ENO2, ENOPH1, ENPP2, ENSA, ENTPD6, EOGT, EPB41L1, EPB41L2, EPB41L3, EPDR1, EPHA2, EPHA4, EPHA5, EPHB2, EPHB4, EPHX1, EPN1, EPRS1, EPS15, EPS15L1, EPYC, ERAP1, ERAP2, ERBIN, ERC1, ERH, ERICH5, ERLEC1, ERO1A, ERP29, ERP44, ESD, ESM1, ESYT1, ETF1, ETHE1, EVA1A, EVA1B, EWSR1, EXOC2, EXT1, EXT2, EXTL2, EZR, F13A1, F3, FABP3, FABP5, FAF1, FAH, FAHD1, FAM107B, FAM114A1, FAM20B, FAM20C, FAM234A, FAM3C, FAP, FARP1, FARSA, FARSB, FAS, FASN, FAT1, FAT3, FAT4, FBLN1, FBLN2, FBLN5, FBLN7, FBN1, FBN2, FBXO2, FDPS, FERMT2, FGF7, FGFR1, FGFRL1, FGL2, FH, FHL1, FHL2, FHL3, FIBIN, FKBP10, FKBP1A, FKBP2, FKBP3, FKBP4, FKBP5, FKBP7, FKBP9, FLII, FLNA, FLNB, FLNC, FLOT1, FLOT2, FLRT2, FLRT3, FLT1, FMOD, FN1, FNDC1, FNTA, FRAS1, FSCN1, FST, FSTL1, FSTL3, FTH1, FUBP1, FUCA1, FUCA2, FURIN, FUS, FUT8, FXN, FXR1, FYCO1, FZD6, G3BP1, G3BP2, G6PD, GAA, GALC, GALE, GALM, GALNS, GALNT1, GALNT10, GALNT12, GALNT13, GALNT18, GALNT2, GALNT5, GALNT7, GANAB, GAP43, GAPDH, GART, GAS1, GAS6, GASK1B, GATD1, GBA1, GBE1, GBP1, GBP2, GCLC, GCLM, GCN1, GCNT1, GCSH, GDF11, GDF6, GDI1, GDI2, GET3, GFPT1, GFRA1, GFUS, GGACT, GGCT, GGH, GIGYF2, GINM1, GIPC1, GJA1, GLA, GLB1, GLCE, GLG1, GLIPR2, GLO1, GLOD4, GLRX3, GLTP, GLUD1, GLUL, GM2A, GMDS, GMFB, GMPR2, GMPS, GNA11, GNAI1, GNAI2, GNAI3, GNAQ, GNAS, GNB1, GNB2, GNB4, GNG12, GNPDA1, GNPDA2, GNPNAT1, GNPTG, GNS, GOLGA3, GOLGB1, GOLIM4, GOLM1, GOLM2, GOLPH3, GOPC, GORASP2, GOT1, GOT2, GPC1, GPC4, GPC6, GPHN, GPI, GPNMB, GPRC5A, GPRC5C, GPS1, GPX1, GPX3, GPX4, GRB2, GREM1, GRHPR, GRN, GRPEL1, GRWD1, GSDME, GSN, GSPT1, GSR, GSS, GSTK1, GSTM2, GSTM3, GSTO1, GSTP1, GSTT1, GTF2F1, GTF2I, GUK1, GUSB, GYG1, GYS1, H1-10, H1-4, H1-5, H3C15, H4C1, H6PD, HABP2, HADH, HAGH, HAPLN1, HAPLN3, HARS1, HAS2, HDDC2, HDGF, HDGFL2, HDGFL3, HDHD2, HDLBP, HEBP1, HEBP2, HECTD1, HERC4, HEXA, HEXB, HEXIM1, HGF, HGS, HHIPL1, HIBADH, HIBCH, HIKESHI, HINT1, HK1, HMBS, HMCN1, HMGA1, HMGA2, HMGB1, HMGB2, HMGB3, HMGN1, HMGN2, HMGN3, HMGN4, HMGN5, HMOX1, HNMT, HNRNPA0, HNRNPA1, HNRNPA2B1, HNRNPA3, HNRNPAB, HNRNPC, HNRNPD, HNRNPDL, HNRNPF, HNRNPH1, HNRNPK, HNRNPL, HNRNPM, HNRNPR, HNRNPU, HNRNPUL1, HNRNPUL2, HOMER3, HPCAL1, HPD, HPF1, HPRT1, HS3ST3B1, HS6ST1, HSBP1, HSP90AA1, HSP90AB1, HSP90B1, HSPA13, HSPA4, HSPA4L, HSPA5, HSPA8, HSPA9, HSPB1, HSPBP1, HSPD1, HSPE1, HSPG2, HSPH1, HTATSF1, HTRA1, HUWE1, HYDIN, HYI, HYOU1, HYPK, IAH1, IARS1, ICAM1, IDE, IDH1, IDI1, IDS, IDUA, IFI30, IFT25, IGBP1, IGF2, IGF2R, IGFALS, IGFBP2, IGFBP3, IGFBP4, IGFBP5, IGFBP6, IGFBP7, IGSF8, IKBKG, IL18, IL1RAP, IL6, IL6ST, IL7R, ILF2, ILF3, IMPA1, IMPDH2, INF2, INHBA, IPMK, IPO4, IPO5, IPO7, IPO9, IQGAP1, IRGQ, ISG15, ISLR, ISOC1, IST1, ISYNA1, ITFG1, ITGA1, ITGA2, ITGA3, ITGA4, ITGA5, ITGA6, ITGA7, ITGAV, ITGB1, ITGB5, ITGB6, ITGBL1, ITIH5, ITM2B, IVL, IWS1, JAG1, JAM3, JMJD8, JPT1, JUP, KARS1, KATNAL2, KAZALD1, KBTBD11, KCTD12, KHSRP, KIAA1143, KIF5B, KIFBP, KIRREL1, KIT, KLC1, KLHDC4, KLK10, KLK11, KLKB1, KPNA2, KPNA3, KPNA4, KPNA6, KPNB1, KRT18, KTN1, KYAT3, L1CAM, L3HYPDH, LACTB2, LAGE3, LAMA1, LAMA2, LAMA3, LAMA4, LAMA5, LAMB1, LAMB2, LAMC1, LAMC2, LAMP1, LAMP2, LAMTOR3, LANCL1, LANCL2, LAP3, LARP1, LARS1, LASP1, LAYN, LBH, LCN2, LDHA, LDHB, LDLR, LGALS1, LGALS3, LGALS3BP, LGALS7, LGI1, LGMN, LHPP, LIF, LIMA1, LIMCH1, LIN7C, LIPA, LMAN1, LMAN2, LMNA, LMNB1, LMNB2, LMO7, LMOD1, LNPEP, LOX, LOXL1, LOXL2, LOXL3, LPP, LRATD2, LRBA, LRP1, LRP1B, LRP8, LRPAP1, LRPPRC, LRRC17, LRRC47, LRRC59, LRRFIP1, LRRFIP2, LRRN1, LRSAM1, LSM12, LSM8, LTA4H, LTBP1, LTBP2, LTBP3, LTBP4, LTBR, LUC7L2, LUC7L3, LUM, LXN, LY96, LYPD6B, LYPLA1, LYPLA2, M6PR, MACF1, MAGED2, MAGOH, MAMDC2, MAN1A1, MAN1B1, MAN1C1, MAN2A1, MAN2A2, MAN2B1, MAN2B2, MANBA, MANF, MAP1A, MAP1B, MAP1LC3B, MAP1S, MAP2K1, MAP4, MAP7D1, MAPK1, MAPK14, MAPRE1, MAPRE2, MARCKS, MARCKSL1, MASP1, MAT2A, MAT2B, MATN2, MATN3, MATR3, MBTPS1, MCAM, MCFD2, MCM2, MCM3, MCM4, MCM5, MCM6, MCM7, MDH1, MDH2, MDK, ME1, ME2, MEGF6, MEGF8, MELTF, MEMO1, MESD, MET, METAP1, METAP2, METRN, METRNL, MFAP2, MFAP4, MFAP5, MFGE8, MGAT1, MGAT2, MGAT4B, MGAT5, MGP, MIA3, MICA, MICAL1, MIEN1, MIF, MILR1, MINDY3, MINPP1, MIX23, MLEC, MMP1, MMP11, MMP14, MMP15, MMP2, MMP3, MNS1, MOB1A, MOB4, MOXD1, MPI, MPRIP, MRC2, MRE11, MRTO4, MSN, MSRA, MSRB3, MST1, MT2A, MTAP, MTDH, MTHFD1, MTPN, MTR, MVD, MVP, MXRA5, MXRA7, MXRA8, MYDGF, MYEF2, MYG1, MYH10, MYH14, MYH9, MYL12A, MYL6, MYL9, MYLK, MYO1C, MYOF, NAA10, NAA15, NAA25, NAA50, NACA, NADSYN1, NAE1, NAGA, NAGK, NAGLU, NAMPT, NANS, NAP1L1, NAP1L4, NAPA, NARS1, NASP, NAXE, NBL1, NCBP1, NCDN, NCKAP1, NDNF, NDRG1, NDST1, NDST2, NECAP2, NECTIN2, NEDD4L, NEDD8, NEFM, NEGR1, NEK9, NELL2, NENF, NEO1, NES, NEU1, NEXN, NF2, NFASC, NHERF1, NHLRC2, NIBAN2, NID1, NID2, NIF3L1, NIPSNAP3A, NIT2, NLGN2, NLN, NME1, NME2, NME3, NMI, NMT1, NOAZFP, NOG, NOLC1, NONO, NOP56, NOTCH2, NOTCH3, NPC1, NPC2, NPEPL1, NPEPPS, NPLOC4, NPM1, NPPB, NPR3, NPTX2, NPTXR, NQO1, NQO2, NRBP1, NRDC, NRG1, NRP1, NRP2, NSF, NSFL1C, NSUN2, NT5C2, NT5DC1, NT5E, NTM, NTN4, NTNG1, NUBP1, NUCB1, NUCB2, NUCKS1, NUCLEOLIN, NUDC, NUDT1, NUDT2, NUDT21, NUDT3, NUDT4, NUDT5, NUDT9, NUMA1, NUP93, NUTF2, NXN, OAF, OGA, OGFOD3, OGFR, OGN, OLA1, OLFM1, OLFML2A, OLFML2B, OLFML3, OPTN, OS9, OSBP, OSMR, OSTF1, OTUB1, OVCA2, OXCT1, OXSR1, P3H1, P3H2, P3H3, P3H4, P4HA1, P4HA2, P4HB, P4HTM, PA2G4, PABPC1, PABPC4, PABPN1, PACS1, PACSIN2, PAFAH1B1, PAFAH1B2, PAFAH1B3, PAICS, PAIP1, PAK1, PAK2, PALLD, PALM, PALM2AKAP2, PAM, PAMR1, PAPOLA, PAPPA, PAPSS2, PARK7, PARP1, PARVA, PAWR, PAXX, PBDC1, PBXIP1, PCBD1, PCBD2, PCBP1, PCBP2, PCDH1, PCDH10, PCDH7, PCDHGB5, PCDHGB6, PCDHGC3, PCLO, PCMT1, PCNA, PCNP, PCOLCE, PCOLCE2, PCSK1N, PCSK5, PCSK9, PCYT2, PDAP1, PDCD4, PDCD5, PDCD6, PDCD6IP, PDCL3, PDE1C, PDE5A, PDE6D, PDGFC, PDGFD, PDGFRA, PDGFRB, PDGFRL, PDIA3, PDIA4, PDIA6, PDLIM1, PDLIM2, PDLIM4, PDLIM5, PDLIM7, PDS5B, PDXK, PEA15, PEBP1, PEF1, PENK, PEPD, PEX19, PFAS, PFDN1, PFDN2, PFDN4, PFDN5, PFDN6, PFKL, PFKP, PFN2, PGAM1, PGD, PGGT1B, PGK1, PGK2, PGLS, PGM1, PGM2, PGM2L1, PGM3, PGM5, PGP, PGRMC1, PGRMC2, PHF5A, PHGDH, PHLDB1, PHPT1, PHYHD1, PI16, PI3, PICALM, PIK3IP1, PIN1, PIN4, PIP4K2C, PITHD1, PITPNA, PITPNB, PITRM1, PKD1, PKM, PLA2G15, PLAA, PLAC9, PLAT, PLAU, PLAUR, PLBD2, PLCB3, PLCB4, PLCD1, PLCG1, PLD3, PLEC, PLIN3, PLOD1, PLOD2, PLOD3, PLP2, PLPBP, PLRG1, PLS1, PLS3, PLSCR3, PLTP, PLXDC2, PLXNB1, PLXNB2, PLXNB3, PML, PNP, PNPO, PODN, PODXL2, POFUT1, POFUT2, POGLUT2, POGLUT3, POLE3, POLR2H, POSTN, PPA1, PPA2, PPIA, PPIB, PPIC, PPIE, PPIF, PPIH, PPIL1, PPIL3, PPIL4, PPL, PPM1A, PPM1F, PPM1G, PPME1, PPP1CA, PPP1CB, PPP1CC, PPP1R12A, PPP1R14B, PPP1R18, PPP1R2, PPP1R7, PPP2CB, PPP2R1A, PPP2R2A, PPP2R5D, PPP3CA, PPP3R1, PPP4C, PPP4R1, PPP4R2, PPP5C, PPP6C, PPP6R3, PPT1, PRCP, PRDX1, PRDX2, PRDX3, PRDX4, PRDX5, PRDX6, PRELP, PREP, PREPL, PRG4, PRKACA, PRKAR1A, PRKAR2A, PRKCSH, PRKDC, PRMT1, PRMT5, PRNP, PROCR, PROS1, PRPF19, PRPS1, PRRC2C, PRSS23, PSAP, PSAT1, PSG1, PSG3, PSG4, PSG5, PSG9, PSIP1, PSMA1, PSMA2, PSMA3, PSMA4, PSMA5, PSMA6, PSMA7, PSMB1, PSMB10, PSMB2, PSMB3, PSMB4, PSMB5, PSMB6, PSMB7, PSMB8, PSMB9, PSMC1, PSMC2, PSMC3, PSMC4, PSMC5, PSMC6, PSMD1, PSMD10, PSMD11, PSMD12, PSMD13, PSMD14, PSMD2, PSMD3, PSMD4, PSMD5, PSMD6, PSMD7, PSMD8, PSMD9, PSME1, PSME2, PSME3, PSME3IP1, PSMF1, PSMG1, PSMG2, PSPC1, PSPH, PTBP1, PTER, PTGDS, PTGES3, PTGFRN, PTGR1, PTHLH, PTK7, PTMA, PTMS, PTN, PTPA, PTPN11, PTPRF, PTPRG, PTPRJ, PTPRK, PTPRM, PTPRS, PTRHD1, PTS, PTX3, PUDP, PUF60, PURA, PURB, PVR, PWP1, PXDN, PXN, PYCARD, PYGB, PYGL, PYM1, QDPR, QNG1, QPCT, QPRT, QSOX1, QSOX2, RAB10, RAB11B, RAB13, RAB14, RAB1A, RAB21, RAB2A, RAB32, RAB35, RAB5B, RAB5C, RAB6A, RAB7A, RABEP1, RABEP2, RABGAP1, RABGGTA, RABGGTB, RAC1, RACK1, RAD23A, RAD23B, RAD50, RAI14, RALA, RAN, RANBP1, RANBP3, RANGAP1, RAP1B, RAP1GDS1, RARRES1, RARRES2, RARS1, RBBP4, RBBP7, RBBP9, RBKS, RBM12, RBM3, RBM8A, RBMX, RBP1, RBX1, RCC2, RCN1, RCN2, RCN3, RDX, RECK, RECQL, REEP5, RELN, REXO2, RFTN1, RGMB, RGS10, RHOA, RIC8A, RIDA, RMDN1, RMDN3, RNASE4, RNASET2, RNF213, RNH1, RNMT, RNPEP, RO60, ROBO1, ROCK1, ROCK2, ROR1, RP2, RPA1, RPA2, RPE, RPGRIP1, RPL10, RPL10A, RPL11, RPL12, RPL13, RPL13A, RPL15, RPL17, RPL18, RPL18A, RPL19, RPL21, RPL22, RPL23, RPL23A, RPL24, RPL27, RPL28, RPL29, RPL3, RPL30, RPL31, RPL32, RPL34, RPL35A, RPL36, RPL4, RPL5, RPL6, RPL7, RPL7A, RPL8, RPLP0, RPLP1, RPLP2, RPS10, RPS11, RPS12, RPS13, RPS14, RPS15A, RPS16, RPS17, RPS18, RPS19, RPS2, RPS20, RPS21, RPS23, RPS25, RPS28, RPS3, RPS3A, RPS4X, RPS5, RPS6, RPS7, RPS8, RPS9, RPSA, RRAS, RRAS2, RRBP1, RRM1, RRM2B, RRP9, RSL1D1, RSU1, RTCB, RTN1, RTN4, RTRAF, RUFY1, RUVBL1, RUVBL2, RWDD1, S100A10, S100A11, S100A13, S100A16, S100A2, S100A4, S100A6, S100A8, SACS, SAE1, SAFB, SARNP, SBDS, SBSN, SBSPON, SCARB2, SCARF2, SCFD1, SCG2, SCG5, SCP2, SCRN1, SCRN2, SCRN3, SCUBE3, SCYL1, SDC1, SDC2, SDC4, SDCBP, SDF2, SDF4, SEC13, SEC14L2, SEC22B, SEC23A, SEC23B, SEC23IP, SEC24C, SEC24D, SEC31A, SELENBP1, SELENOF, SELENOM, SELENOP, SEMA3A, SEMA3B, SEMA3C, SEMA3F, SEMA4B, SEMA4C, SEMA5A, SEMA7A, SEPHS1, SEPTIN10, SEPTIN11, SEPTIN2, SEPTIN7, SEPTIN8, SEPTIN9, SERBP1, SERF2, SERINC1, SERINC3, SERPINA1, SERPINA3, SERPINA5, SERPINB1, SERPINB2, SERPINB4, SERPINB6, SERPINB7, SERPINB8, SERPINB9, SERPINE1, SERPINE2, SERPINE3, SERPINF1, SERPING1, SERPINH1, SERPINI1, SET, SETD3, SETD7, SEZ6L2, SF1, SF3A1, SF3A2, SF3A3, SF3B1, SF3B2, SF3B3, SF3B4, SFN, SFPQ, SFRP1, SFRP4, SGCE, SGSH, SGTA, SH3BGRL, SH3BGRL3, SH3BP5L, SH3GL1, SHFL, SHISA5, SHMT2, SHPK, SHTN1, SIAE, SIL1, SIRPA, SKIC2, SKIC3, SKP1, SLC16A1, SLC16A3, SLC1A5, SLC2A1, SLC38A10, SLC38A2, SLC39A10, SLC3A2, SLC7A5, SLIT2, SLIT3, SLITRK5, SLK, SLPI, SMAP1, SMARCC2, SMC4, SMOC1, SMPD1, SMPDL3A, SMS, SMTN, SNAP23, SNCG, SND1, SNRNP200, SNRNP70, SNRPA, SNRPD2, SNRPE, SNRPF, SNRPG, SNRPN, SNX1, SNX12, SNX2, SNX3, SNX5, SNX6, SNX9, SOD1, SOD2, SOD3, SORBS3, SORCS2, SORD, SORL1, SORT1, SPAG9, SPARC, SPARCL1, SPINT1, SPOCK1, SPON1, SPP1, SPRYD4, SPTAN1, SPTBN1, SRA1, SRC, SRGN, SRI, SRM, SRP14, SRP19, SRP72, SRP9, SRPX, SRPX2, SRRM2, SRRT, SRSF1, SRSF2, SRSF3, SRSF4, SRSF5, SRSF6, SRSF7, SSB, SSBP1, SSC5D, SSRP1, ST13, STAM, STAM2, STAMBP, STAT1, STAT3, STC1, STC2, STIP1, STK24, STK39, STMN1, STRAP, STRBP, STRN, STRN3, STUB1, STX12, STX3, STX7, STX8, STXBP1, SUB1, SUCLG2, SUGT1, SULF1, SULF2, SUMF1, SUMF2, SUMO1, SUMO4, SUPT16H, SUSD5, SVEP1, SWAP70, SYNCRIP, SZRD1, TAF15, TAGLN, TAGLN2, TALDO1, TARS1, TATDN1, TBC1D10A, TBCA, TBCB, TBCD, TBL1XR1, TCEA1, TCEAL3, TCEAL4, TCN2, TCOF1, TCP1, TES, TF, TFG, TFPI, TFPI2, TFRC, TG, TGFB1, TGFB2, TGFB3, TGFBI, TGFBR3, TGM2, TGOLN2, THBS1, THBS2, THBS3, THBS4, THOP1, THRAP3, THUMPD1, THY1, TIAL1, TIGAR, TIMM44, TIMP1, TIMP2, TIMP3, TINAGL1, TIPRL, TJP1, TKFC, TKT, TLE2, TLL1, TLN1, TLN2, TMA7, TMBIM1, TMEM106B, TMEM130, TMEM132A, TMOD3, TMPO, TNC, TNFAIP6, TNFRSF10B, TNFRSF1A, TNFRSF6B, TNPO1, TNPO3, TNS3, TNXB, TOLLIP, TOM1, TOM1L1, TOR1AIP1, TOR1AIP2, TOR1B, TP53BP1, TP53I3, TPD52L2, TPI1, TPM1, TPM2, TPM3, TPM4, TPMT, TPP1, TPP2, TPR, TPT1, TRAP1, TRAPPC3, TRHDE, TRIM28, TRIOBP, TRIP10, TRIP6, TRIR, TRMT112, TRNT1, TSC22D2, TSG101, TSKU, TSLIG1, TSN, TSNAX, TSPAN14, TSPAN4, TSPAN6, TSPAN9, TTC1, TTLL12, TTN, TTR, TTYH3, TUBA1A, TUBA1B, TUBA1C, TUBA4A, TUBAL3, TUBB, TUBB2A, TUBB3, TUBB4A, TUBB4B, TUBB6, TWF1, TWF2, TWSG1, TXLNA, TXN, TXN2, TXNDC12, TXNDC17, TXNDC5, TXNL1, TXNRD1, TXNRD2, U2AF1, U2AF2, UAP1, UBA1, UBA2, UBA3, UBA52, UBA6, UBAP2L, UBE2D3, UBE2D4, UBE2E1, UBE2E2, UBE2E3, UBE2H, UBE2K, UBE2L3, UBE2M, UBE2N, UBE2R2, UBE2V1, UBE3A, UBE4B, UBFD1, UBL5, UBLCP1, UBQLN1, UBR4, UBR7, UBXN1, UCHL1, UCHL3, UCHL5, UFC1, UFD1, UFM1, UGDH, UGGT1, UGP2, ULBP2, UPF1, URM1, UROD, USO1, USP14, USP15, USP39, USP47, USP5, USP7, USP9X, UTRN, UTS2, VAPA, VARS1, VASN, VASP, VAT1, VBP1, VCAM1, VCAN, VCL, VCP, VEGFA, VEGFC, VIM, VLDLR, VMO1, VPS25, VPS26A, VPS26B, VPS28, VPS35, VPS36, VPS37C, VPS4A, VPS4B, VSIR, VSTM2L, VTA1, VTN, WARS1, WASF2, WASHC4, WBP2, WDR1, WDR11, WDR26, WDR48, WDR77, WNK1, WNT5A, WNT5B, XPNPEP1, XPO1, XPO5, XPO7, XPOT, XRCC4, XRCC5, XRCC6, XRN2, XXYLT1, XYLT1, XYLT2, YARS1, YBX1, YIPF6, YTHDF2, YWHAB, YWHAE, YWHAG, YWHAH, YWHAQ, YWHAZ, ZBTB18, ZC3H13, ZC3H15, ZC3H18, ZDHHC5, ZNF185, ZNF207, ZNF428, ZPR1, ZRANB2, ZYX

Column: mmc8.xlsx-age-asso_intracellular_proteins-Table_S4_Summary_of_the_age-associated_intra-cellular_proteins_and_their_functional_analysis
Caption: Supplementary Table S4Summary of the age-associated intra-cellular proteins and their functional analysis
Genes (81): ADA, ADSL, AKAP10, AKAP9, AKR1B10, ANO6, ARL1, ARMC8, ATF7IP, ATG101, ATP5IF1, ATXN2, BAK1, BAZ2A, BCAR1, BMP2K, BSDC1, CAPRIN1, COL18A1, DCAF1, DDX3Y, DHPS, DNAJB4, DST, DUSP23, EIF1AY, EPN1, ERAP1, EVI5, FAU, FBXL18, FBXO9, FGG, FMNL3, G3BP2, GNAI2, GSPT2, H1-10, H1-3, INPP1, ITGB3, ITGB6, ITPRID2, KHDRBS3, KIAA1217, LZTS2, MALT1, MAP7D3, MRFAP1, MTARC2, MTMR12, NPC1, OXTR, PALMD, PAPSS2, PARP14, PCNP, PCYT1A, PDK3, PPIE, PPOX, PRKCA, PRKCI, PRPH, PTGR1, RIN1, RNF123, RNF149, RPL29, RPP25L, RPS4Y1, SLC25A6, SNX17, SP100, TENM3, TSLIG3B, UACA, VPS13A, YBX1, YES1, ZPR1
